Gene lists read by software from the paper's tables and supplementary files (Rummagene). Names were converted to human gene symbols, whatever the organism studied; row order is not kept.

Genes (8): BIRC5, BUB1B, CDC20, CENPE, KIF2C, MAD2L1, NDC80, PLK1
Column: ol-18-04-3723.nxml--Gene
Caption: with degrees >20 were identified: BIRC5, NDC80, BUB1B, CENPE, KIF2C, PLK1, CDC20 and MAD2L1 (**Table II**)  Hub genes with a high degree of connectivityMAD2L1CDC20PLK1CENPEKIF2CBUB1BNDC80BIRC5

Paper: PMC6732946
